Paper: PMC3723486
Gene lists read by software from the paper's tables and supplementary files (Rummagene). Names were converted to human gene symbols, whatever the organism studied; row order is not kept.

Column: pgen.1003607.s006.doc-0-Nearest_gene
Caption: interaction effect was approximately twice the magnitude in North American vs. European cohorts. Supplementary **Table S2**  Interactions between the 12 SNPs and CPAI (4 level scale) on BMI across each of the 11 cohorts.(DOC)  Click here for additional data file
Genes (12): BDNF ETV5 FAIM2 FTO GNPDA2 KCTD15 MC4R MTCH2 NEGR1 SEC16B SH2B1 TMEM18
